Source: Rummagene, which extracts columns of genes from supplementary tables. Genes are given as human symbols even where the study used another organism, and not in the table's order.

Genes (6): GAPDH, IL6, SIGIRR, TNFAIP3, IRAK3, SOCS1
Column: spectrum.00909-24-s0004.pdf-0-Gene

Paper: PMC11448406
